Gene lists read by software from the paper's tables and supplementary files (Rummagene). Names were converted to human gene symbols, whatever the organism studied; row order is not kept.

Genes (95): CYB5R3, MTRR, DMGDH, ACAD9, ACADL, AOX1, BLVRB, ACADSB, DPYD, PCYOX1, FMO2, AIFM2, GPD2, SLC52A2, PRODH, POR, DUOX1, SLC52A1, TXNRD3, PIPOX, FMO1, MAOA, GFER, NOS2, ACOX1, LDHD, DAO, ETFB, D2HGDH, HAO1, RNLS, ACOX2, PPCDC, FLAD1, IL4I1, STEAP3, KDM1A, ACAD8, FOXRED1, DLD, FDXR, CRY2, CYBB, DHCR24, L2HGDH, PNPO, NOS1, ACAD11, DHODH, AIFM1, ACAD10, ACADM, MICAL2, NQO1, GSR, CRY1, DUS2, FMO3, TXNRD2, NDUFV1, SDHA, COQ6, MTHFR, AGPS, TXNRD1, HAO2, IVD, PPOX, SARDH, MICAL1, IYD, DDO, GCDH, XDH, SQLE, DUOX2, ETFA, ACADVL, KMO, MICAL3, ACADS, CHDH, SUGCT, SMO, ETFDH, MAOB, NOS3, NQO2, FMO5, NDOR1, SLC52A3, RFK, FMO4, ACOX3, FOXRED2
Column: main.nxml--Gene_symbol
Caption: Dietary riboflavin is taken up in the human gastrointestinal tract by poorly characterized transporters (**Table 1**)  Human flavoproteinsLDHDXDHHAO1HAO2GPD2CHDHL2HGDHD2HGDHAOX1DPYDDHCR24DHODHPPOXACOX1ACOX2ACOX3C7orf10SDHAACADSACADMGCDHIVDACADSBACADLACADVLACAD8ACAD9ACAD10ACAD11DDOLAODAOMAOAMAOBPNPORNLSMTHFRPIPOXSMOETFDHETFAETFBSARDHDMGDHKDM1APRODHCYB5R3PORNQO1NDUFV1NDOR1DUS2LDLDGSRTXNR1TXNR2TXNR3FOXRED2GFERPCYOX1NQO2FMO1FMO2FMO3FMO4FMO5KMONOS1NOS2NOS3SQLECOQ6STEAP3MTRRFDXRCYBBDUOX1DUOX2-AGPSPPCDCCRY1CRY2AIFM1AIFM2IYDMICAL1MICAL2MICAL3FOXRED1SLC52A1SLC52A2SLC52A3BLVRBRFKFLAD1

Paper: PMC3684772
